Paper: PMC6375208
Gene lists read by software from the paper's tables and supplementary files (Rummagene). Names were converted to human gene symbols, whatever the organism studied; row order is not kept.

Column: 12967_2019_1790_MOESM1_ESM.xlsx-Sheet1-A1_Differentially_expressed_genes_involved_in_AF_samples
Caption: LA specimens of AF patients compared with SR patients, including 428 down-regulated genes and 6**1**  Additional file 1: S1. Differentially expressed genes involved in AF samples
Genes (65): ADAMDEC1, AGTR2, ALOX15, ANO1, ANO6, ASIC2, ATP13A3, ATP1B4, BLNK, C1QC, CALCRL, CALM1, CCR2, CD160, CD1E, CD24, CD27, CHRNB1, CLIC2, CTSS, CXCR2, CXCR4, ETS1, FCGR3B, FPR3, GJA5, GPR83, GSTM2, GZMA, HLA-DMB, HLA-DPB1, HLA-DQB2, HLA-DRA, IFNGR2, IGLL1, IGSF6, IL12RB2, IL18, IL1B, KIT, KLRB1, KLRD1, LYN, MEF2C, MS4A2, NMI, NPY1R, NPY5R, PPBP, PRG4, PROK2, PTGS2, S100A12, S100A8, S100A9, SBSPON, SLPI, SOX18, TLR4, TMEM38B, TRIM22, TSPAN15, UPK1B, UTS2, XCR1

Column: 12967_2019_1790_MOESM2_ESM.xlsx-Sheet1-A2_Differentially_expressed_genes_involved_in_stroke
Caption: We identified 54,674 probes corresponding to **2**  Additional file 2: S2. Differentially expressed genes involved in stroke
Genes (48): AADAT, AASS, ACP5, BAK1, BOK, CARD11, CCL20, CCR6, CCR7, CD27, CD28, CLDN5, CLIC3, CNR2, CNTNAP2, CXCL17, DHRS3, GRHL2, HES1, HIP1R, IDO1, IL12RB2, KCNG2, KCNH8, KCNJ13, LEF1, LEP, LHX2, LIM2, MMP26, MTHFD1, NOG, NT5E, OPCML, OVOL2, SCN3A, SEMA6C, SLC13A5, SLC17A6, SLC5A10, SLC5A11, SLC5A2, SOX8, TJP1, TMEM109, TNFRSF25, TWIST1, VANGL2
